Gene lists read by software from the paper's tables and supplementary files (Rummagene). Names were converted to human gene symbols, whatever the organism studied; row order is not kept.

Genes (16): ATN1, TSC1, ASH1L, MECP2, TGFBR2, HUWE1, CDON, TSC2, KCNQ2, JAK2, GLI3, GRIN1, DEPDC5, ANKRD11, ATP1A2, COL4A1
Column: EPI4-9-800.nxml-TABLE_1-Whole_exome_sequencing

Genes (12): COL4A1, CDON, HUWE1, GLI3, DEPDC5, GRIN1, MECP2, TGFBR2, KCNQ2, ATN1, ATP1A2, ASH1L
Column: EPI4-9-800.nxml-TABLE_1-Unnamed_12

Paper: PMC10984286
